Source: Rummagene, which extracts columns of genes from supplementary tables. Genes are given as human symbols even where the study used another organism, and not in the table's order.

Genes (186): ABCG8 ACADVL ACOT8 ACSL1 ACSS2 ADCY10 ADIPOR2 AHDC1 AK4 ANGPTL4 APOA1 APOA4 APOC2 ARF4 ASCL1 BHLHA15 BHMT BMAL1 C12orf75 CA13 CA14 CCDC157 CCDC167 CD36 CDA CDC42EP5 CDKN1A CHIA CKAP4 CLDN15 CPNE8 CPT1B CPXM2 CREB3L3 CRELD2 CX3CL1 CXCL9 CYCS CYP11A1 CYP26A1 CYP7A1 DNASE2B ECE2 EGLN3 EGR1 EXTL1 FABP5 FADS1 FADS2 FBLN2 FBP2 FBXL14 FBXL7 FETUB FGFR4 FIBIN FICD FLAD1 FOXA3 G0S2 GALE GARIN1A GDA GDPD1 GK GMPPB GNMT GPX3 GRAMD1B GSDMB GSTM1 GSTM2 HAL HBB HDC HEYL HILPDA HP HSDL2 HSPA5 IGF1 IGF1R IGFALS IGFBP1 IGFBP2 INMT ISG15 ITGAD ITPKA KDELR3 KDM6B LBP LDHA LDHB LEPR LGR5 LMNA LRRC73 MANF MAT2A MEP1B MFSD12 MFSD2A MGLL MLYCD MPC1 MT1A MT1E MX2 MYC MYOM1 NCS1 NOCT NR3C2 OAT ODC1 ONECUT1 P4HA1 PAQR9 PC PCDH7 PDE8B PKLR PLEC PLEKHF1 PLIN2 PLXND1 PPP1R14B PPP1R3B PPP1R3C PROB1 PRR12 PTPRZ1 QSOX1 RASL11A RASL11B RBP5 RGSL1 RHOJ RNASE6 RNF125 RXRG SAA1 SARDH SDF2L1 SDS SEC16B SEC24D SEC61G SELP SERPINA6 SESN3 SFRP1 SFRP2 SHANK2 SIGLEC1 SLC13A3 SLC13A5 SLC17A9 SLC25A30 SLC25A34 SLC25A47 SLC2A5 SLC5A1 SLC5A8 SLCO4A1 SPIDR SPOCK1 SPTY2D1 SYNJ2 TDRD10 TENM4 TGM3 THRSP THYN1 TMEM120A TMPRSS7 TRIM2 TSPAN13 TTR TUFT1 UBE2G2 USH1C USP18 XPNPEP2 ZDHHC14
Column: 12863_2020_882_MOESM7_ESM.xlsx-5_early_lactation_vs_dry_period-Unnamed_4; 12863_2020_882_MOESM5_ESM.xlsx-Sheet1-Unnamed_4
Caption: In addition, KEGG analysis significantly enriched 53, 39 and 46 pathways (Additional file **7**)  Additional file 7. List of significant KEGG pathway categories for DEGs in bovine liver between early lactation and dry period/peak of lactation and dry period/peak of lactation and early lactation

Genes (21): ABCG8 ANGPTL4 APOA1 APOA4 APOC2 CDKN1A CYP7A1 DUSP1 FBP2 GADD45B GALE GK LMNA LPIN1 ODC1 PC PKLR PPP1R3B SAA1 SDS SLC5A1
Column: 12863_2020_Article_882.nxml--Gene_name
Caption: for milk traits in Holstein identified in a GWA study by Cole et al. [2**3**]  Detailed information on the nearest and most significant SNPs from previous GWAS to the 22 differentially expressed genes in bovine liver at different lactation stagesdryAPOA1ABCG8APOC2APOA4SAA1PCPPP1R3BGALESDSFBP2PKLRSGLT1GKCYP7A1ANGPTL4IGF-1RCDKN1AODC1GADD45BLPIN1DUSP1LMNA

Genes (135): A2M ACMSD ADCY1 AK4 ANGPTL4 APOA4 ARG1 BHMT CASKIN2 CCL8 CGAS CIART CLDN15 CMPK2 CMTR2 CMYA5 CPT1B CSAD CX3CL1 CXCL14 CXCL9 CYFIP2 CYP11A1 CYP1B1 CYP7A1 DDI2 DHX58 DTX3L DUSP1 EGR1 EIF2AK2 ENG EPSTI1 FBLN2 FBP2 FCMR FETUB FKBP5 FOXA3 FOXS1 G0S2 GADD45B GADD45G GARIN1A GBP4 GCNT2 GLCE GNL3 GPNMB GPX3 GSTM1 HBB HDC HERC5 HERC6 HP HSPG2 IFI27 IFI44 IFI44L IFI6 IFIH1 IFIT1 IFIT2 IFIT3 IFIT5 IGF1 IGF1R IGFALS IGFBP1 IGFBP2 INHBC INMT ISG15 KCNJ15 KDELR3 KIF5C LPIN1 LRFN3 MAB21L3 MFSD2A MKNK1 MX1 MX2 MYC MYOM1 NOCT NPR3 NR0B2 NYNRIN ODC1 PARP10 PARP12 PARP14 PCDH17 PDZD2 PIM1 PLEKHF1 PLSCR2 PLXND1 PNPT1 PRAP1 PRR12 RASL11B RGS1 RIGI RNF213 ROS1 RSAD2 RTP4 SAA1 SAMD11 SDC3 SEC16B SFRP2 SIGLEC1 SIPA1L3 SLC13A5 SLC16A6 SLC25A30 SLC25A33 SLC5A8 SLCO4A1 SLFN11 SOHLH2 SPNS2 SPOCK1 SPTY2D1 TLE2 UBA7 USH1C USP18 XAF1 ZBP1 ZNFX1
Column: 12863_2020_882_MOESM5_ESM.xlsx-5_peak_of_lactationvsdry_period-Unnamed_4
Caption: 204 (118 up-regulated and 86 down-regulated), 147 (106 up-regulated and 41 down-regulated) and 81 (**5**)  Additional file 5. List of differentially expressed genes in bovine liver between early lactation and dry period/peak of lactation and dry period/peak of lactation and early lactation

Genes (66): ADCY10 APOA1 ASCL1 CCL8 CCND1 CD247 CDC42EP5 CDKN1A CGAS CMPK2 CPT1B DHX58 ELN FADS2 FCMR FKBP5 FOXS1 GADD45B GPNMB GPX3 GSTM1 GSTM2 HBB HERC6 IFI44L IFIH1 IFIT1 IFIT2 IFIT3 INHBE INSIG1 ISG15 ITGAD ITPKA KCNJ15 KIF5C LDHA LPIN1 MBOAT2 MT1A MX1 MX2 PAQR9 PER1 PLIN4 PROB1 RIGI RMI2 RNF125 ROS1 RSAD2 RTP4 RXRG SCD SDSL SERPINA6 SFRP1 SIX1 SLC13A5 SLC2A5 THRSP UBA7 USP18 XAF1 XPNPEP2 ZNFX1
Column: 12863_2020_882_MOESM5_ESM.xlsx-5_peak_vs_early_lactation-Unnamed_4

Paper: PMC7346489
